Paper: PMC8323007
Source: Rummagene, which extracts columns of genes from supplementary tables. Genes are given as human symbols even where the study used another organism, and not in the table's order.

Column: ol-22-03-12939.nxml--Target_gene
Caption: clinical concern, and early cancer discovery is conducive to improved prognosis. As shown in **Table III**  Diagnostic and prognostic values of miR-490-3p and miR-490-5p–VDAC1TGIF2SMARCD1PPM1FPOU3F2E2F2, ECT2
Genes (5): POU3F2 PPM1F SMARCD1 TGIF2 VDAC1
